Gene lists read by software from the paper's tables and supplementary files (Rummagene). Names were converted to human gene symbols, whatever the organism studied; row order is not kept.

Genes (125): VBP1, SYP, UBA1, UXT, GPC4, CD99, IDH3G, PCSK1N, DLG3, PGK1, TCEAL3, EBP, ARX, HNRNPH2, HMGN5, VCF2, XIAP, NONO, FTSJ1, LDOC1, BEX4, TCEAL2, PBDC1, TSPAN6, LPAR4, ATP6AP2, ARMCX3, MAGEH1, NUDT11, RPL10, MAGED2, PGRMC1, PJA1, RBM3, BEX2, TSPAN7, TCEAL7, LAGE3, BEX5, MORF4L2, BEX1, EFNB1, PRPS1, TMSB15A, NDUFB11, TCEAL8, CDK16, DCX, BEX3, LAMP2, PDHA1, PRKX, TIMM17B, ZNF711, HMGB3, ZMYM3, MOSPD1, L1CAM, TMSB4X, FUNDC2, RBBP7, PDZD11, FHL1, UPF3B, TSR2, NDUFA1, ZBTB33, MCTS1, RBMX, MID1IP1, EIF1AX, PIN4, PSMD10, SAT1, DKC1, CETN2, GDI1, SOX3, SLC25A5, SSR4, PHF6, RPS4X, SH3BGRL, TCEAL4, FUNDC1, TCEAL5, SLC25A6, UBE2A, FGF13, ATRX, MAGED1, RNF113A, ATP6AP1, PRDX4, HSD17B10, IGBP1, EMD, BCAP31, PQBP1, NAA10, GPM6B, PRAF2, HTATSF1, RBMX2, THOC2, SYAP1, AP1S2, APOO, TCEAL9, DDX3X, RPL39, MSN, YIPF6, SMS, NSDHL, USP11, TMEM35A, PLS3, MID1, COX7B, STAG2, ARMCX1, RPL36A, RAB33A, IDS
Column: mmc4.xlsx-Fetal_Brain_6-X-linked_Genes
Caption: is listed in the key resources table. The related statistical data is provided in **Table S3**  Table S3. Statistical data in scRNA-seq, related to Figures 1, 3, S2, and S5

Genes (62): TIMM17B, CD99, PSMD10, STAG2, UXT, PDHA1, SH2D1A, NAA10, PIN4, SH3BGRL, IL2RG, SAT1, SLC25A5, APOO, PRPS1, DKC1, RPL10, RBMX, HSD17B10, PBDC1, RBBP7, VCF2, UBE2A, HMGB3, SMS, HNRNPH2, MAGED2, TCEAL8, BEX3, NDUFA1, PNPLA4, EBP, HMGN5, ITM2A, RBM3, NDUFB11, UPF3B, RPL39, RPL36A, EIF1AX, PQBP1, PRDX4, PGK1, RBMX2, EIF2S3, PDZD11, MORF4L2, SSR4, TCEAL9, VBP1, COX7B, SLC25A6, FUNDC2, DDX3X, HPRT1, THOC2, RPS4X, TMSB4X, FUNDC1, NONO, LAGE3, MCTS1
Column: mmc4.xlsx-Fetal_Thymus_1-X-linked_Genes
Caption: is listed in the key resources table. The related statistical data is provided in **Table S3**  Table S3. Statistical data in scRNA-seq, related to Figures 1, 3, S2, and S5

Genes (77): TCEAL8, APOO, BEX3, SRPX, TIMP1, TCEAL9, RBM3, SH3BGRL, HMGB3, PIN4, PGRMC1, CD99, BEX4, TMSB4X, PGK1, RPS4X, SAT1, MCTS1, MID1, UBE2A, VCF2, HSD17B10, PRAF2, TCEAL3, FUNDC1, PSMD10, RBBP7, EIF1AX, SLC25A5, ANOS1, PDHA1, SSR4, BGN, DDX3X, FUNDC2, TSPAN6, PRDX4, PDZD11, TMSB15A, RPL39, ITM2A, MXRA5, GPC3, RPL36A, COX7B, RBMX, NONO, GDI1, ARMCX3, MAGT1, PLS3, EGFL6, TNMD, IGBP1, TCEAL1, MAGED2, BCAP31, ATP6AP2, YIPF6, TRO, LAMP2, UXT, SLC25A6, TCEAL4, CETN2, THOC2, PJA1, DYNLT3, RBMX2, MAGED1, VBP1, MORF4L2, NDUFA1, TCEAL7, MAGEH1, RPL10, NDUFB11
Column: mmc4.xlsx-Fetal_Calvaria_1-X-linked_Genes
Caption: is listed in the key resources table. The related statistical data is provided in **Table S3**  Table S3. Statistical data in scRNA-seq, related to Figures 1, 3, S2, and S5

Genes (80): SH3BGRL, TIMP1, AP1S2, RBM3, TIMM17B, PGRMC1, GDI1, COX7B, NDUFA1, BEX5, PRDX4, PIN4, ATP6AP2, TCEAL7, GPM6B, PSMD10, TCEAL4, VCF2, HPRT1, GPC3, PJA1, DCX, TCEAL9, FGF13, TSPAN6, RAB33A, MXRA5, MORF4L2, SMS, L1CAM, MAGED1, YIPF6, BEX3, TCEAL8, SLC25A5, RPL39, FUNDC2, RBMX2, PRAF2, DYNLT3, USP11, EGFL6, CD99, UXT, HNRNPH2, UBE2A, RBBP7, LAGE3, RNF113A, UPF3B, BEX2, THOC2, PBDC1, NDUFB11, RPL36A, RBMX, RPS4X, ITM2A, VBP1, SSR4, ATRX, SLC25A6, FHL1, APOO, TSPAN7, PDHA1, BEX1, CETN2, SAT1, HMGB3, TMSB15A, PCSK1N, ARMCX1, RPL10, MAGED2, BEX4, NONO, TMSB4X, MCTS1, PGK1
Column: mmc4.xlsx-Fetal_Eyes_1-X-linked_Genes
Caption: is listed in the key resources table. The related statistical data is provided in **Table S3**  Table S3. Statistical data in scRNA-seq, related to Figures 1, 3, S2, and S5

Genes (58): ITM2A, TCEAL8, ELK1, UBA1, ARMCX1, RPL10, FLNA, NDUFB11, NONO, TSC22D3, HTATSF1, DDX3X, PGRMC1, BEX3, MAGED1, ALAS2, CETN2, PQBP1, PRAF2, MAGED2, GDI1, RPL36A, OGT, TCEAL9, TSPAN6, USP11, BEX1, RPL39, SAT1, BEX4, CD99, RBMX2, RPS4X, SSR4, TCEAL7, COX7B, MAOB, TMSB4X, BGN, NDUFA1, MSN, RBBP7, TIMP1, RBMX, GPC3, PIN4, FHL1, SLC25A6, UXT, LAMP2, PGK1, MORF4L2, IGBP1, PDHA1, SH3BGRL, AP1S2, TCEAL4, PRDX4
Column: mmc4.xlsx-Fetal_Female_Gonad_1-X-linked_Genes
Caption: is listed in the key resources table. The related statistical data is provided in **Table S3**  Table S3. Statistical data in scRNA-seq, related to Figures 1, 3, S2, and S5

Genes (210): TIMP1, MID1IP1, SMC1A, PIGA, PIM2, SYAP1, SLITRK4, HMGN5, BEX4, HTATSF1, RBMX2, TIMM8A, LUZP4, TIMM17B, PLAC1, HNRNPH2, ZDHHC9, FUNDC1, TSR2, PLP2, COX7B, BEX1, MBTPS2, KLHL4, WDR13, PBDC1, SH3BGRL, ATP7A, LAMP2, CETN2, CD99, SLC25A6, IGBP1, UPF3B, FUNDC2, STAG2, NONO, NAP1L3, HSD17B10, RAP2C, PRPS1, TSPAN6, IL13RA1, ZNF711, SMS, EIF2S3, RBMX, ARMCX1, UBE2A, DMD, ZBTB33, BEX3, CUL4B, PRAF2, STK26, PDHA1, PIN4, ARSD, BEX2, TCEAL9, ALG13, KLHL13, RPS6KA3, MAGED2, ZXDB, PJA1, MAGEH1, PLS3, TSPAN7, IRAK1, UXT, TMEM185A, NRK, PRDX4, USP9X, KRABD4, RPL36A, SNX12, TSC22D3, ARMCX3, GPRASP2, OCRL, RNF113A, RPS4X, C1GALT1C1, RPL10, ANOS1, ZMYM3, TCEAL2, ATP6AP2, VBP1, DYNLT3, UBQLN2, OGT, APOO, USP11, TMSB4X, FGF13, ACOT9, FLNA, OFD1, MORF4L2, CDK16, ZC4H2, TCEAL3, XIAP, SAT1, SCML1, TCEAL8, VMA21, MSN, KLHL15, ATRX, AP1S2, VCF2, UBA1, PGK1, RBBP7, SLC25A5, GDI1, CASK, TAB3, KDM5C, RAB9A, HDAC6, TCEAL1, MED12, NKAP, BCAP31, DKC1, RBM3, PLXNA3, FMR1, PNCK, AIFM1, ZCCHC12, AKAP17A, CLCN5, ARMCX2, ARMCX4, PSMD10, EIF1AX, GPC3, RPL39, YIPF6, TXLNG, VAMP7, ARHGEF9, FAM50A, FAM199X, EMD, TCEAL7, GLA, PHF6, HMGB3, SHROOM2, MAGT1, OTUD5, NAA10, ITM2A, SSR4, ZFX, NUDT11, HPRT1, IDH3G, MED14, MBNL3, TCEAL4, ELK1, MXRA5, RP2, MCTS1, PDZD11, KDM6A, CD99L2, REPS2, TCEAL5, PGRMC1, DDX3X, SMARCA1, IDS, BCOR, BEX5, HUWE1, PNPLA4, RLIM, ZNF275, TMEM47, THOC2, COL4A5, SLC6A8, MAMLD1, HCFC1, LDOC1, G6PD, NDUFA1, PAK3, NDUFB11, MAGED1, FTSJ1, MECP2, TMSB15A, NUDT10, ATP6AP1, USP27X, DUSP9, ARAF, HDAC8, PQBP1, LAGE3
Column: mmc4.xlsx-Fetal_Female_Gonad_2-X-linked_Genes
Caption: is listed in the key resources table. The related statistical data is provided in **Table S3**  Table S3. Statistical data in scRNA-seq, related to Figures 1, 3, S2, and S5

Genes (42): PIN4, TSPAN6, MAGED2, MORF4L2, PGRMC1, RPL36A, EIF1AX, BEX3, SH3BGRL, SLC25A5, RBM3, HMGB3, SAT1, RPL39, NDUFB11, TMSB4X, OGT, BEX4, PRDX4, BCAP31, CD99, TCEAL9, TCEAL4, RBMX, COX7B, RPS4X, HNRNPH2, SLC25A6, HEPH, RPL10, MAOB, UBA1, SSR4, ACE2, MAOA, GPC3, PDHA1, NDUFA1, PGK1, NONO, UXT, GJB1
Column: mmc4.xlsx-Fetal_Intestine_1-X-linked_Genes
Caption: is listed in the key resources table. The related statistical data is provided in **Table S3**  Table S3. Statistical data in scRNA-seq, related to Figures 1, 3, S2, and S5

Genes (45): PGRMC1, RPS4X, GPC3, MORF4L2, PDZD11, TIMP1, RPL39, BEX3, NDUFB11, NONO, CD99, OTC, HMGB3, RPL10, RBM3, PRDX4, PBDC1, TSPAN6, UXT, TCEAL8, VBP1, SLC25A5, TMSB15A, COX7B, EIF1AX, MAGED2, SLC25A6, TMSB4X, SAT1, PGK1, TCEAL4, TIMM17B, MAGT1, NDUFA1, SSR4, FUNDC2, RBMX, SH3BGRL, MAOA, TCEAL9, EBP, PIN4, BEX4, GJB1, RPL36A
Column: mmc4.xlsx-Fetal_Intestine_2-X-linked_Genes
Caption: is listed in the key resources table. The related statistical data is provided in **Table S3**  Table S3. Statistical data in scRNA-seq, related to Figures 1, 3, S2, and S5

Genes (47): BEX1, THOC2, RPL36A, NDUFA1, MAOB, GLA, PBDC1, TCEAL7, PIN4, OTC, RBMX, TMSB4X, ATP6AP1, SH3BGRL, PGK1, TMSB15A, MCTS1, RPL39, HEPH, APOO, TCEAL8, UBE2A, MORF4L2, RPL10, TCEAL9, LAMP2, BEX3, HMGB3, SLC25A5, IDH3G, CLDN2, BCAP31, ACE2, PNCK, HNRNPH2, PGRMC1, COX7B, FHL1, NAA10, TSC22D3, BEX4, TSPAN6, SSR4, GPC3, TCEAL4, ITM2A, VBP1
Column: mmc4.xlsx-Fetal_Intestine_4-X-linked_Genes
Caption: is listed in the key resources table. The related statistical data is provided in **Table S3**  Table S3. Statistical data in scRNA-seq, related to Figures 1, 3, S2, and S5

Genes (89): FUNDC1, PIN4, RBM3, RPL39, GK, PDHA1, UBE2A, MSN, HMGB3, FUNDC2, BEX1, EMD, HPRT1, RPS4X, RBMX, RBMX2, NONO, SLC25A5, COX7B, TIMP1, USP11, HTATSF1, DDX3X, VCF2, BCAP31, VBP1, THOC2, TCEAL8, SMS, EIF1AX, UXT, SSR4, RPL10, MAGT1, NDUFA1, DKC1, SAT1, UBA1, YIPF6, ATP6AP2, GLA, APOO, IDH3G, C1GALT1C1, TCEAL7, PGRMC1, PRDX4, ITM2A, NDUFB11, TCEAL9, PRAF2, BEX3, ATRX, OGT, MCTS1, CETN2, HNRNPH2, HSD17B10, PDZD11, SLC25A6, RBBP7, SYAP1, TCEAL4, CD99, BEX2, EIF2S3, ARMCX3, IGBP1, HMGN5, MORF4L2, UPF3B, PBDC1, TMSB15A, MAGEH1, MAGED2, TSC22D3, RPL36A, PQBP1, LAMP2, TSR2, GPC3, TIMM17B, BEX4, PSMD10, MAGED1, PGK1, SH3BGRL, TMSB4X, TSPAN6
Column: mmc4.xlsx-Fetal_Kidney_6-X-linked_Genes
Caption: is listed in the key resources table. The related statistical data is provided in **Table S3**  Table S3. Statistical data in scRNA-seq, related to Figures 1, 3, S2, and S5

Genes (86): HMGB3, PDHA1, RPS4X, UBE2A, HSD17B10, MCTS1, ATP6AP2, CD99, MORF4L2, NKAP, ACOT9, PRPS1, RPL39, CETN2, NDUFB11, MAGED1, PRDX4, IL2RG, MAGED2, AMMECR1, SLC25A6, SYAP1, PSMD10, ALAS2, ATP6AP1, EIF1AX, RPL10, SLC38A5, TIMP1, RPL36A, TCEAL9, SH3BGRL, TMSB4X, SSR4, BEX3, NONO, SMS, UXT, AIFM1, UBA1, THOC2, EIF2S3, VMA21, RBMX, RBMX2, SLC25A5, TIMM8A, LAS1L, BEX4, UBL4A, MID1IP1, NAA10, TCEAL8, FUNDC2, PLP2, NDUFA1, EBP, MPP1, GATA1, SMIM10, HMGN5, PQBP1, DKC1, UPF3B, G6PD, APOO, COX7B, TIMM17B, MSN, BTK, PIN4, HTATSF1, SAT1, BCAP31, RBM3, FTSJ1, LAGE3, PGK1, YIPF6, HNRNPH2, HPRT1, PNPLA4, ITM2A, RBBP7, VBP1, PGRMC1
Column: mmc4.xlsx-Fetal_Liver_1-1-X-linked_Genes
Caption: is listed in the key resources table. The related statistical data is provided in **Table S3**  Table S3. Statistical data in scRNA-seq, related to Figures 1, 3, S2, and S5

Genes (6): C5, C4A, C3, C2, C7, C12orf57
Column: mmc4.xlsx-Fetal_Liver_1-2-clusters
Caption: is listed in the key resources table. The related statistical data is provided in **Table S3**  Table S3. Statistical data in scRNA-seq, related to Figures 1, 3, S2, and S5

Genes (95): PDZD11, PGK1, COX7B, EIF1AX, TIMM17B, APOO, TCEAL8, AMMECR1, HCCS, RAB9A, TCEAL4, SMS, ATP6AP2, UXT, YIPF6, IDH3G, LAGE3, EBP, PIN4, ARMCX3, HSD17B10, VMA21, SLC25A5, PIR, APEX2, RBMX2, SNX12, MAGED1, RPS4X, SMIM10, PRPS1, PQBP1, EMD, PRAF2, TIMM8A, TSR2, HMGB3, LAS1L, ITM2A, ATP6AP1, FUNDC1, UBE2A, NDUFB11, MORF4L2, MAGED2, UBL4A, HNRNPH2, RPL10, RPL39, FUNDC2, NAA10, VBP1, RPL36A, EIF2S3, PSMD10, ALAS2, RBBP7, IGBP1, MCTS1, TIMP1, FAM50A, VCF2, NDUFA1, IL2RG, SLC38A5, CD99, UPF3B, HTATSF1, BEX4, UBA1, SAT1, GATA1, HPRT1, SSR4, TCEAL9, PNPLA4, G6PD, ACOT9, RBM3, SLC25A6, PRDX4, PGRMC1, MPP1, TMSB4X, SH3BGRL, HMGN5, PDHA1, MID1IP1, BEX3, BCAP31, NONO, DKC1, THOC2, SYAP1, RBMX
Column: mmc4.xlsx-Fetal_Liver_1-2-X-linked_Genes
Caption: is listed in the key resources table. The related statistical data is provided in **Table S3**  Table S3. Statistical data in scRNA-seq, related to Figures 1, 3, S2, and S5

Genes (109): PLS3, MSN, ZNF711, GPC3, ACOT9, EMD, ARMCX3, CETN2, GDI1, SLC25A5, FHL1, SLC25A6, ITM2A, HNRNPH2, PDHA1, COX7B, FUNDC2, THOC2, RPL39, TCEAL7, USP11, PIN4, SMARCA1, WAS, CASK, PSMD10, TCEAL4, HMGB3, SSR4, TMSB15A, CD99, MAGT1, MAGED1, PQBP1, TSPAN6, MAGED2, SAT1, GTPBP6, BEX2, ZMYM3, STAG2, ATRX, PDZD11, HSD17B10, BGN, IDH3G, LDOC1, CDK16, RPS4X, PGK1, TSC22D3, COL4A5, TCEAL8, RBM3, VEGFD, NDUFB11, MAGEH1, AP1S2, SMS, NAA10, MORF4L2, LAMP2, TMSB4X, FLNA, BEX3, TIMM17B, UXT, RBMX, ATP6AP1, UBE2A, BCAP31, DDX3X, SH2D1A, ARMCX1, EGFL6, EIF2S3, BEX4, UPF3B, RBMX2, RPL36A, IGBP1, KDM5C, HTATSF1, APOO, RBBP7, RPL10, TCEAL9, MCTS1, PRDX4, ARSD, MAOA, ATP6AP2, VBP1, EIF1AX, SH3BGRL, SMC1A, LAGE3, FUNDC1, NONO, UBA1, KIF4A, TSPAN7, TCEAL3, PJA1, NDUFA1, IL2RG, PBDC1, PGRMC1, TIMP1
Column: mmc4.xlsx-Fetal_Lung_1-X-linked_Genes
Caption: is listed in the key resources table. The related statistical data is provided in **Table S3**  Table S3. Statistical data in scRNA-seq, related to Figures 1, 3, S2, and S5

Genes (153): FLNA, RBM3, TCEAL9, TMSB15A, SRPX, EGFL6, ATP6AP2, MORF4L2, MAGED2, RAB9A, ITM2A, HTATSF1, ARSD, LAMP2, UXT, DYNLT3, ARHGAP6, TSR2, MSN, EMD, PIN4, SMARCA1, SLC25A6, KDM5C, TRO, ARMCX1, CASK, GLA, FTSJ1, ANOS1, HPRT1, GPC4, HSD17B10, MECP2, NONO, NAA10, APOO, VEGFD, SMC1A, PQBP1, EFNB1, SH3BGRL, GPM6B, ACOT9, XIAP, TCEAL8, HUWE1, TSPAN7, COL4A5, ARMCX3, HNRNPH2, PRPS1, PRAF2, TCEAL1, ZDHHC9, PBDC1, PDZD11, EIF1AX, PJA1, COX7B, NKAP, VCF2, PGK1, TIMM8A, TCEAL4, MCTS1, RPL36A, DLG3, VBP1, BEX4, PRPS2, LAS1L, TCEAL7, IDH3G, USP9X, SMS, LPAR4, RPS4X, DKC1, PGRMC1, TIMM17B, MBTPS2, UPF3B, SSR4, SRPX2, MAGEH1, SNX12, MED14, UBA1, USP11, PLS3, RBMX2, HEPH, RPL39, TSC22D3, FUNDC1, CDK16, PSMD10, UBE2A, CETN2, TIMP1, TAF1, IGBP1, LAGE3, HMGB3, STAG2, NDUFB11, OGT, MAGT1, ATRX, RBMX, PHF6, BEX3, GPC3, THOC2, RPS6KA3, ZRSR2, MAOA, OFD1, TMSB4X, EBP, SYAP1, TSPAN6, NDUFA1, RBBP7, SLC25A5, HMGN5, EIF2S3, ZNF711, RBM10, KDM6A, ZMYM3, PRDX4, DDX3X, BGN, LDOC1, SAT1, BCAP31, PLXNA3, YIPF6, MAGED1, AP1S2, FUNDC2, PDHA1, ATP6AP1, RPL10, FHL1, ARMCX2, CD99, TCEAL3, GDI1, BEX2, ALG13
Column: mmc4.xlsx-Fetal_Lung_2-X-linked_Genes
Caption: is listed in the key resources table. The related statistical data is provided in **Table S3**  Table S3. Statistical data in scRNA-seq, related to Figures 1, 3, S2, and S5

Genes (63): TCEAL8, UBE2A, TSPYL2, HSD17B10, ARHGAP4, PGK1, COX7B, NONO, MORF4L2, LAGE3, BEX4, TMSB4X, PLP2, MCTS1, HPRT1, NAA10, ALG13, RBMX, PIN4, BCAP31, RPS4X, UXT, MAGEH1, SH2D1A, EIF2S3, SAT1, TIMM17B, NDUFA1, RBM3, EIF1AX, DDX3X, SH3KBP1, AP1S2, RPL36A, PQBP1, MAGED2, RPL39, EBP, TIMP1, PIM2, MSN, SMS, SYAP1, SH3BGRL, CD99, CD40LG, VBP1, SLC25A5, TSC22D3, SSR4, WAS, TSR2, IDH3G, SLC25A6, ITM2A, RPL10, ATP6AP2, PRPS1, IL2RG, FUNDC2, PDHA1, NDUFB11, BEX3
Column: mmc4.xlsx-Fetal_Pancreas_1-X-linked_Genes
Caption: is listed in the key resources table. The related statistical data is provided in **Table S3**  Table S3. Statistical data in scRNA-seq, related to Figures 1, 3, S2, and S5

Genes (306): NHSL2, SLC35A2, GEMIN8, OGT, GJB1, BEX5, HEPH, TMEM47, AMOT, ZC4H2, TMEM164, OFD1, ZMYM3, APOOL, RPS4X, CD99, SHROOM4, HCCS, SLC25A53, TBL1X, IL13RA1, THOC2, GLA, ATG4A, DHRSX, GPC3, RPS6KA3, ABCB7, SLC25A5, CHRDL1, USP51, CUL4B, CASK, RRAGB, DIAPH2, TCEAL4, MECP2, RAB9A, FTSJ1, ARAF, SCML1, MAOA, WWC3, PQBP1, TSPAN6, OCRL, UPRT, TCEAL5, ARMCX5, HDAC6, PLP1, CYSLTR1, MAGED2, TAB3, FHL1, PIGA, NKRF, HCFC1, CD99L2, TSC22D3, FOXO4, AP1S2, ZBTB33, TMSB4X, KLHL13, BRCC3, MTM1, JADE3, FUNDC1, NDUFA1, BEX1, FGF13, IL3RA, HMGB3, NLGN4X, TCEAL7, SMC1A, ACOT9, PJA1, TIMM8A, ARSD, TSR2, SHROOM2, CHIC1, PRPS1, GRIPAP1, EIF2S3, ARHGAP6, VMA21, RPS6KA6, RNF128, WNK3, BRWD3, CETN2, FAAH2, ZBED1, SLITRK2, KDM5C, RPL36A, USP11, TMEM35A, SLC16A2, ANOS1, KRABD4, DOCK11, GTPBP6, WDR45, BEX2, UTP14A, TIMP1, RBM10, PUDP, RBMX2, SMARCA1, RBBP7, HTATSF1, PRAF2, UBA1, TBC1D8B, VBP1, SH3BGRL, HPRT1, CDKL5, PAK3, COX7B, CHM, HUWE1, DLG3, USP9X, SPIN4, XIAP, LAMP2, PGK1, LDOC1, TRO, RAP2C, TMEM185A, EFNB1, FUNDC2, ALG13, ELK1, CDK16, RLIM, BEX4, RPGR, CAPN6, MXRA5, IL2RG, DKC1, TIMM17B, AIFM1, COL4A5, MED14, ZFX, TAF1, RPL10, POLA1, GDI1, IGBP1, NONO, EMD, CYBB, ZNF182, CTPS2, TCEAL2, NDUFB11, MMGT1, FAM120C, PLXNA3, PRDX4, MORF4L2, C1GALT1C1, KLHL15, BCAP31, OTUD5, KIF4A, GPC4, DYNLT3, AR, LAGE3, SSR4, GPM6B, NXT2, LRCH2, PHF6, TRAPPC2, MED12, RAI2, AKAP17A, DCX, ARMCX2, SLC25A14, VCF2, EGFL6, NKAP, GYG2, TCEAL8, ARMCX3, MPP1, NSDHL, RP2, ARHGEF9, MCTS1, SYP, ZMAT1, MAP7D3, FMR1, DDX3X, L1CAM, IDH3G, EBP, MORC4, HNRNPH2, ATP6AP1, PDHA1, ZNF75D, FAM199X, SYAP1, ARMCX4, ZDHHC9, MBTPS2, WDR13, YIPF6, RNF113A, SPIN2B, PHKA2, SH3KBP1, MAGEH1, STARD8, PNPLA4, STAG2, PRKX, SRPX, LPAR4, BGN, PGRMC1, NAA10, SLC25A6, ARMCX6, UBE2A, TSPAN7, SMS, ATP7A, CXorf38, ZXDB, SAT1, APOO, PLCXD1, TCEAL9, MAGED1, ATP6AP2, ITM2A, TAF9B, SNX12, IRAK1, AMMECR1, KCNE5, GSPT2, RPL39, IGSF1, EIF1AX, TXLNG, ATP11C, ASB9, HDAC8, ACSL4, MID1, DMD, PSMD10, UXT, TCEAL1, RBM41, IDS, KDM6A, RBMX, MID1IP1, UBQLN2, TMSB15A, MSL3, CLCN5, HS6ST2, BCOR, ZNF275, PHF8, PLP2, GPRASP2, MOSPD2, MSN, ATRX, PIN4, BEX3, NRK, KLHL4, RBM3, TSPYL2, PBDC1, ZNF711, MTMR1, UPF3B, ARMCX1, PLS3, VAMP7, PDZD11, HSD17B10, MAGT1, HMGN5
Column: mmc4.xlsx-Fetal_Pancreas_2-X-linked_Genes
Caption: is listed in the key resources table. The related statistical data is provided in **Table S3**  Table S3. Statistical data in scRNA-seq, related to Figures 1, 3, S2, and S5

Genes (87): MAGED1, BEX4, TCEAL9, VBP1, BEX3, THOC2, TCEAL7, GPR34, PDHA1, PLS3, HTATSF1, TMSB15A, MAGT1, MORF4L2, SRPX, ATP6AP1, EGFL6, TCEAL8, RPS4X, APOO, SAT1, NAA10, UXT, MAGEH1, TSPAN6, BEX1, OGT, CETN2, DCX, KLHL4, VSIG4, BGN, XIAP, PIN4, UBE2A, RPL10, SH3BGRL, TIMP1, PCSK1N, PGRMC1, PRDX4, AP1S2, ATRX, TSPAN7, LAMP2, ATP6AP2, VCF2, SLC25A6, EIF1AX, COX7B, PSMD10, HSD17B10, GPC3, RBM3, SSR4, EIF2S3, PGK1, TSC22D3, TMSB4X, MSN, SLC25A5, FLNA, HMGB3, BCAP31, PDZD11, NONO, NDUFB11, TCEAL4, PRAF2, UBA1, RBBP7, LPAR4, FUNDC2, CYBB, NDUFA1, RBMX, CD99, ITM2A, SMS, PLP1, DDX3X, MCTS1, RPL39, RPL36A, BEX2, MAGED2, ARMCX3
Column: mmc4.xlsx-Fetal_Pancreas_3-X-linked_Genes
Caption: is listed in the key resources table. The related statistical data is provided in **Table S3**  Table S3. Statistical data in scRNA-seq, related to Figures 1, 3, S2, and S5

Genes (7): C3, C12orf57, C9, C2, C4A, C5, C6
Column: mmc4.xlsx-Fetal_Skin_2-clusters
Caption: is listed in the key resources table. The related statistical data is provided in **Table S3**  Table S3. Statistical data in scRNA-seq, related to Figures 1, 3, S2, and S5

Genes (56): NONO, RPL36A, RPS4X, TRO, NDUFA1, TCEAL7, RBBP7, SLC25A6, SLC25A5, RBM3, SYAP1, GPC3, UXT, NDUFB11, MAGED1, ITM2A, THOC2, ATP6AP2, TCEAL9, FLNA, CETN2, TIMP1, COX7B, GDI1, PLS3, MORF4L2, SMARCA1, PGK1, LAMP2, ATP6AP1, RPL10, UBE2A, TSPYL2, TMSB4X, MSN, SSR4, RBMX, TCEAL4, EIF1AX, GLA, SH3BGRL, BCAP31, MAGED2, SAT1, RPL39, FUNDC2, SRPX, CD99, VBP1, EGFL6, PRDX4, PGRMC1, TCEAL8, DDX3X, ARMCX3, BEX3
Column: mmc4.xlsx-Fetal_Skin_2-X-linked_Genes
Caption: is listed in the key resources table. The related statistical data is provided in **Table S3**  Table S3. Statistical data in scRNA-seq, related to Figures 1, 3, S2, and S5

Genes (42): DDX3X, RBM3, RBMX, TCEAL9, MORF4L2, RPL39, SLC25A5, TNMD, MAGED2, CD99, SAT1, PRDX4, NDUFB11, COX7B, SSR4, BEX3, RPL36A, NDUFA1, TCEAL8, PRAF2, VBP1, NONO, SLC25A6, TMSB15A, TCEAL4, PIN4, EGFL6, THOC2, UBE2A, CETN2, ATP6AP2, GPC3, RPS4X, MAGED1, SH3BGRL, TMSB4X, PGK1, RPL10, PGRMC1, ITM2A, UXT, TIMP1
Column: mmc4.xlsx-Fetal_Skin_3-X-linked_Genes
Caption: is listed in the key resources table. The related statistical data is provided in **Table S3**  Table S3. Statistical data in scRNA-seq, related to Figures 1, 3, S2, and S5

Genes (38): RPS4X, ITM2A, RBM3, RBMX, PIN4, PGK1, RPL39, SAT1, CD99, NDUFA1, TCEAL4, RBBP7, TCEAL9, UXT, DDX3X, ALAS2, MSN, RPL10, VSIG1, MAGED2, BEX3, NONO, COX7B, RPL36A, MORF4L2, PRDX4, BEX1, SSR4, SLC25A6, PGRMC1, TMSB15A, EIF1AX, TIMP1, SLC25A5, GPC3, NDUFB11, SH3BGRL, TMSB4X
Column: mmc4.xlsx-Fetal_Stomach_1-X-linked_Genes
Caption: is listed in the key resources table. The related statistical data is provided in **Table S3**  Table S3. Statistical data in scRNA-seq, related to Figures 1, 3, S2, and S5

Genes (141): ATP6AP1, LDOC1, MECP2, THOC2, UPF3B, PRPS1, PJA1, TCEAL7, PLP1, CDK16, PGK1, SLC25A5, PDZD11, XIAP, COL4A5, YIPF6, EIF2S3, RPL36A, NDUFB11, UBA1, NUDT11, VBP1, SCML1, USP11, FUNDC2, MAGEH1, TCEAL9, TIMM17B, DCX, ATP6AP2, MAGT1, SH3BGRL, PSMD10, NONO, PCSK1N, CYBB, PIN4, DYNLT3, PRAF2, SMS, OGT, SLC25A6, RBBP7, SMC1A, CD99L2, DDX3X, ACOT9, BCAP31, SMARCA1, ATRX, TSPAN7, PGRMC1, TSR2, TRO, ITM2A, HMGB3, LAMP2, MSN, SSR4, SRPX, USP9X, UBE2A, VSIG1, KIF4A, MXRA5, SYAP1, CAPN6, TCEAL8, HNRNPH2, GLA, GDI1, MCTS1, RPL39, BEX4, OFD1, GPM6B, RPL10, KLHL15, TIMP1, TMEM35A, BEX5, RBM3, LPAR4, EIF1AX, AP1S2, NDUFA1, DKC1, PRDX4, RBMX2, RAB9A, FHL1, TSPAN6, TSC22D3, ZNF711, BEX1, MAGED2, COX7B, FLNA, RPS4X, GPC3, HMGN5, PLS3, PBDC1, MORF4L2, SAT1, TCEAL1, CD99, IGBP1, HTATSF1, BEX3, HUWE1, TCEAL4, ARMCX2, TMSB4X, UXT, NAA10, APOO, SLC6A8, MAGED1, ARMCX1, EMD, ARMCX3, TCEAL5, HSD17B10, PDHA1, EBP, CETN2, L1CAM, RP2, RBMX, VCF2, RLIM, TSPYL2, PLP2, ZNF275, FGF13, TMSB15A, STAG2, HPRT1, PQBP1, BEX2
Column: mmc4.xlsx-Fetal_Stomach_2-X-linked_Genes
Caption: is listed in the key resources table. The related statistical data is provided in **Table S3**  Table S3. Statistical data in scRNA-seq, related to Figures 1, 3, S2, and S5

Genes (61): SMS, MAGED2, PDHA1, TSC22D3, BEX3, EIF1AX, RPS4X, ATP6AP1, GDI1, UXT, SLC25A5, GPM6B, PIN4, TMSB15A, NONO, SAT1, ITM2A, UBA1, FUNDC2, RPL36A, TCEAL9, TMSB4X, TCEAL4, GPC3, CD99, NDUFA1, TIMP1, ATP6AP2, PSMD10, RBBP7, ACOT9, BEX4, RBMX, SSR4, SLC25A6, ATRX, RPL39, FLNA, SH3BGRL, SMPX, PRDX4, MAGED1, MORF4L2, HMGB3, RPL10, PGK1, SRPX, VBP1, FHL1, DDX3X, BGN, TCEAL8, PLS3, RBM3, NDUFB11, TIMM17B, ALAS2, BCAP31, COX7B, MSN, MXRA5
Column: mmc4.xlsx-Fetal_Heart_1-X-linked_Genes
Caption: is listed in the key resources table. The related statistical data is provided in **Table S3**  Table S3. Statistical data in scRNA-seq, related to Figures 1, 3, S2, and S5

Genes (7): C3, C6, C2, C7, C9, C12orf57, C5
Column: mmc4.xlsx-Fetal_Heart_2-clusters
Caption: is listed in the key resources table. The related statistical data is provided in **Table S3**  Table S3. Statistical data in scRNA-seq, related to Figures 1, 3, S2, and S5

Genes (89): UBE2A, RBBP7, ATP6AP1, NDUFB11, RPS4X, NRK, ITM2A, MID1, BEX4, TSC22D3, DDX3X, C1GALT1C1, PRAF2, GPM6B, RPL10, USP11, FLNA, EIF1AX, DMD, BEX3, MCTS1, BCAP31, VBP1, MXRA5, PLS3, HSD17B10, CD99, SLC25A6, PDZD11, TCEAL9, HMGB3, PRDX4, TCEAL8, PDHA1, TCEAL4, MAGED2, BGN, NAA10, TMSB4X, TIMP1, GDI1, SSR4, ATRX, TSPAN6, RBMX, ATP6AP2, GPC3, ARMCX3, MAGED1, SLC16A2, PLP1, THOC2, GPR34, CYBB, MAGEH1, SLC25A5, TSPAN7, TCEAL7, AP1S2, PJA1, CETN2, MORF4L2, COX7B, SMPX, PIN4, RPL36A, SAT1, LPAR4, XIAP, FUNDC2, RPL39, PGRMC1, FHL1, RBM3, NONO, LAMP2, SMS, RBMX2, APOO, SRPX, UBA1, TMSB15A, PGK1, VSIG4, MAGT1, NDUFA1, MSN, SH3BGRL, UXT
Column: mmc4.xlsx-Fetal_Heart_2-X-linked_Genes
Caption: is listed in the key resources table. The related statistical data is provided in **Table S3**  Table S3. Statistical data in scRNA-seq, related to Figures 1, 3, S2, and S5

Genes (46): PRDX4, CETN2, RPL39, SMS, RPL36A, TCEAL9, RGN, VSIG4, MSN, PQBP1, UXT, NONO, MAOB, NDUFA1, MORF4L2, NDUFB11, SSR4, TMSB4X, ATP6AP1, RBM3, MAGED2, SLC25A5, MAGED1, ATP6AP2, COX7B, BEX2, PGK1, TCEAL4, BEX3, BCAP31, SLC25A6, TIMP1, BEX1, RPL10, CYBB, HSD17B10, BEX4, SAT1, TSC22D3, F8, TCEAL8, RPS4X, RBBP7, PLP2, TSPAN7, PGRMC1
Column: mmc4.xlsx-Neonatal_Adrenal_Gland_1-1-X-linked_Genes
Caption: is listed in the key resources table. The related statistical data is provided in **Table S3**  Table S3. Statistical data in scRNA-seq, related to Figures 1, 3, S2, and S5

Genes (25): MAGED1, BEX3, RBBP7, SLC25A6, TMSB4X, TIMP1, NDUFA1, NDUFB11, RPL39, MSN, RPL10, ATP6AP1, RPL36A, VSIG4, SSR4, CYBB, PGK1, SAT1, SLC25A5, TCEAL9, RPS4X, TCEAL4, COX7B, TSC22D3, TSPAN7
Column: mmc4.xlsx-Neonatal_Adrenal_Gland_1-2-X-linked_Genes
Caption: is listed in the key resources table. The related statistical data is provided in **Table S3**  Table S3. Statistical data in scRNA-seq, related to Figures 1, 3, S2, and S5

Genes (9): ISL1, SATB2, BCL11B, PAX6, TBR1, DNMT3B, DNMT3A, POU5F1, GAPDH
Column: mmc3.xlsx-antibodies-Antibody
Caption: Primers for TIDE5′, Genotyping, BS and qPCR see **Table S2**  Table S2. Primer sequences and antibody lists, related to STAR Methods

Paper: PMC9795333 (part 6 of 6)
